Paper: PMC6619858
Source: Rummagene, which extracts columns of genes from supplementary tables. Genes are given as human symbols even where the study used another organism, and not in the table's order.

Column: jcp-24-079.nxml--Observation
Caption: listed the ten most frequently documented miRNAs in the identified studies as shown in **Table 1**  The most frequent dysregulated miRNAs involved in the pathogenesis of medulloblastomaZNFX1CDK6HES1EZH2TP53INP1CDKN1ASOX9BMPR1BSMOGLI1MBNL2
Genes (27): LIN28A, SMO, NABP1, EIF4EBP1, REST, GPR137B, CDC25A, LIF, MYC, PTEN, DAPK1, TP53, MECP2, HMGA2, ETS2, WNT9B, EFNA1, BDNF, KRAS, MMP13, EFNB1, NOTCH2, CCL1, GLI1, NOTCH1, EBP, NUP93

Column: jcp-24-079.nxml--Representative_target
Genes (11): CDK6, EZH2, HES1, SMO, CDKN1A, BMPR1B, GLI1, ZNFX1, MBNL2, SOX9, TP53INP1
